Paper: PMC9275262
Gene lists read by software from the paper's tables and supplementary files (Rummagene). Names were converted to human gene symbols, whatever the organism studied; row order is not kept.

Column: 12917_2022_Article_3373.nxml--Gene
Caption: USA according to the manufacturer’s instructions. The RNA purity was evaluated by agarose gel (**1**)  Primers used for RT-qPCRNFKB1ReverseNFKB2RELARELBRELGAPDH
Genes (6): NFKB2 NFKB1 GAPDH RELB REL RELA
